Paper: PMC4683760
Gene lists read by software from the paper's tables and supplementary files (Rummagene). Names were converted to human gene symbols, whatever the organism studied; row order is not kept.

Column: 12885_2015_1977_MOESM2_ESM.docx-0-Gene
Genes (28): ANXA7, BMPR1A, CACNA1A, CELF2, COL11A1, COL5A1, DYSF, ESCO2, FGFR2, GATA3, GBE1, HTRA1, IL4, ITIH5, KLLN, LCA5, LGI1, OCA2, PCDH15, PTEN, RAB7A, RET, SLC12A3, SLC6A5, SLC9A2, SPAST, SPG11, USH2A
